Paper: PMC11303402 (part 3 of 3)
Source: Rummagene, which extracts columns of genes from supplementary tables. Genes are given as human symbols even where the study used another organism, and not in the table's order.

Column: 41467_2024_50159_MOESM11_ESM.xlsx-SupplementaryData8-Unnamed_17
Genes (2400): A1BG, A3GALT2, ABCA7, ABCC1, ABCG2, ABHD17A, ABHD17B, ABLIM2, ABO, ABR, ACIN1, ACKR3, ACOT1, ACOT11, ACOXL, ACSF3, ACTG1, ACTR3B, ACTR8, ACTRT2, ADA2, ADAD1, ADAMTS10, ADAMTS13, ADAMTS4, ADAMTS7, ADAMTSL4, ADAMTSL5, ADAR, ADCK2, ADCY3, ADCY5, ADCY7, ADD1, ADGRB1, ADGRE1, ADGRE2, ADGRF3, ADGRL1, ADH1C, ADI1, ADIG, ADM5, ADRA2A, ADRA2C, ADRM1, ADSL, AEBP2, AFF3, AFMID, AGAP2, AGO2, AGPAT2, AGPAT3, AGRN, AHDC1, AHNAK, AHSA1, AIF1, AIPL1, AJAP1, AKAP8, AKIRIN2, AKR1E2, AKT2, AKT3, ALDH3B1, ALDH3B2, ALG10, ALKAL2, ALLC, ALPP, AMH, AMN, AMOTL2, AMT, ANGPTL2, ANHX, ANKAR, ANKFY1, ANKLE2, ANKMY1, ANKRD13D, ANKRD2, ANKRD28, ANKRD33B, ANKRD35, ANKRD60, ANKRD63, ANO10, ANO8, ANPEP, ANXA11, ANXA7, AP3M2, AP5M1, AP5Z1, APC2, APEX1, APH1B, APOBEC3B, APOC2, APOL3, APTX, AQP11, AQP7, ARAP1, ARFIP2, ARHGAP22, ARHGAP25, ARHGAP27, ARHGAP45, ARHGAP8, ARHGAP9, ARHGEF1, ARHGEF10L, ARHGEF15, ARHGEF16, ARHGEF18, ARHGEF25, ARHGEF4, ARHGEF7, ARID1A, ARID1B, ARID3A, ARK2C, ARPP21, ARRB2, ARRDC2, ARRDC5, ARSA, AS3MT, ASB13, ASIP, ASL, ASNS, ASPDH, ASPNAT, ASPSCR1, ASS1, ATAD3B, ATF4, ATF7IP, ATG16L2, ATG4C, ATG7, ATOSA, ATP1A1, ATP1B3, ATP2A3, ATP4B, ATP5F1A, ATP5F1B, ATP5F1D, ATP6V1H, ATP8B1, ATRAID, ATXN7L3B, AVIL, AXIN1, AZU1, B2M, B3GALT6, B3GNT3, B3GNT4, B3GNT7, B3GNT9, B4GALNT1, B4GALNT4, B4GALT6, BACH2, BAHD1, BAIAP3, BANF2, BANP, BARHL1, BASP1, BAZ2B, BCAN, BCAS4, BCAT1, BCDIN3D, BCL11A, BCL11B, BCL2A1, BCL2L14, BCL3, BCL6B, BCL7A, BCL9, BCL9L, BCO1, BDH1, BDNF, BHLHA15, BIRC6, BLVRA, BMP1, BMP4, BMP6, BNIP3, BRD1, BRD2, BRD9, BRF1, BRF2, BRMS1L, BSG, BST2, BTAF1, BTBD18, BTBD19, BTG4, BTLA, BZW1, C11orf21, C11orf58, C11orf68, C14orf180, C15orf62, C16orf86, C17orf107, C19orf25, C19orf84, C1GALT1C1L, C1QL3, C1QL4, C1QTNF12, C1QTNF8, C1R, C1orf54, C1orf94, C20orf96, C2CD2, C2CD4C, C3orf80, C4orf54, C5orf63, C6orf118, C6orf132, C6orf47, C7orf25, C8orf58, C9orf43, C9orf72, CA5A, CABLES1, CABP1, CACNA1H, CACNA1I, CACNA2D2, CACNA2D4, CACNB2, CACNG2, CACUL1, CALCRL, CALN1, CALY, CAMK1D, CAMKK1, CAPN2, CAPS2, CARD11, CARHSP1, CARS1, CASKIN1, CASP8, CASZ1, CATSPERQ, CBFA2T3, CBLB, CBR1, CBX4, CBX6, CBX8, CC2D2A, CCDC137, CCDC144A, CCDC152, CCDC169, CCDC175, CCDC180, CCDC187, CCDC200, CCDC62, CCDC8, CCDC81, CCDC88C, CCDC89, CCDC9B, CCK, CCL25, CCM2, CCND1, CCND3, CCNL1, CCNP, CCZ1B, CD164L2, CD177, CD180, CD200, CD247, CD248, CD300LD, CD37, CD46, CD69, CD7, CD70, CD8B2, CD9, CDC14B, CDC16, CDC20, CDC42EP3, CDC50B, CDH13, CDH22, CDH4, CDK10, CDK17, CDK18, CDKL1, CDKL4, CDKN2AIP, CDKN2C, CDRT15L2, CEBPA, CEBPB, CEBPG, CELA3B, CELF2, CELF5, CELF6, CELSR1, CEP164, CEP170B, CERS1, CES1, CFAP144, CFAP161, CFAP410, CFAP69, CFD, CFDP1, CFL1, CFL2, CH25H, CHD1L, CHD5, CHD6, CHD7, CHIC2, CHID1, CHLSN, CHMP1B, CHMP4B, CHMP6, CHRAC1, CHRM3, CHRNA2, CHST15, CHST5, CHSY1, CIAO3, CIB1, CIC, CILP2, CIMIP2B, CIRBP, CIROZ, CKB, CKS2, CLCA1, CLCF1, CLCN3, CLCN7, CLDN14, CLDN9, CLEC18A, CLIC1, CLIC3, CLIC4, CLIC6, CLIP2, CLIP4, CLK1, CLPTM1L, CLSTN1, CLTCL1, CLXN, CMC1, CMIP, CMPK1, CMTM8, CMYA5, CNKSR1, CNOT12, CNPY1, CNR2, CNRIP1, CNTNAP2, CNTROB, COG4, COIL, COL20A1, COL22A1, COL23A1, COL5A1, COMMD9, COMP, COMT, COPRS, COPS4, COPS5, COPS8, COQ8A, CORO2B, CORO6, COX7C, COXFA4L2, CPEB3, CPED1, CPLANE2, CPNE9, CPOX, CPQ, CPT1B, CPT2, CPXM1, CRB2, CRELD2, CRHBP, CRIP2, CRTAC1, CRTAP, CRTC1, CRY2, CRYAA, CRYBG1, CSNK1A1, CSNK1G2, CST3, CTAGE1, CTBP2, CTDSP2, CTNNA1, CTRB2, CTSL, CTSS, CTU1, CTXN1, CUEDC1, CUL9, CUX1, CUX2, CWF19L1, CYB561, CYB5B, CYP26C1, CYP27B1, CYP2B6, CYP2E1, CYP2S1, CYP2W1, CYP4V2, CYREN, CYRIB, CYTH2, DAB2IP, DAGLB, DAO, DAP, DAZAP1, DCAF4L2, DCAKD, DCDC2, DCP1A, DCTD, DCTN2, DDAH2, DDB1, DDO, DDR1, DDX18, DDX19A, DDX25, DDX39A, DDX43, DECR2, DEFA5, DEFB115, DEGS2, DEPP1, DGCR6, DGKQ, DHH, DHRS12, DHX15, DIABLO, DIO3, DIP2A, DIP2C, DIPK1A, DIRAS3, DISP3, DKK4, DLD, DLG1, DLK1, DLL1, DLX6, DMTN, DNAH1, DNAH5, DNAH9, DNAJA1, DNAJB1, DNAJB12, DNAJB4, DNAJB6, DNAJC15, DNASE1L2, DNASE2B, DND1, DNMT3A, DNTT, DOHH, DOK4, DOK7, DPEP1, DPEP3, DPF1, DPYSL2, DRAXIN, DRC1, DRC5, DRD5, DSE, DTHD1, DTNBP1, DTX1, DUS1L, DUSP2, DUSP26, DUSP29, DUSP5, DUT, DYNLT5, DYRK1A, DYSF, E2F3, E2F6, EBF1, EBF4, ECE2, ECH1, ECHDC1, ECHDC3, ECHS1, ECI1, ECT2L, EDAR, EDARADD, EDEM1, EDF1, EDN1, EDN2, EDN3, EEF1G, EEF2, EEF2K, EEFSEC, EFHB, EFNA2, EFNA4, EFNB2, EFNB3, EGFR, EGLN3, EGR3, EHD2, EID3, EIF2AK1, EIF2AK4, EIF3D, EIF4EBP1, EIF4G2, EIF4G3, ELANE, ELAPOR2, ELF1, ELFN1, ELK3, ELMO1, ELMO3, ELN, ELOF1, EMC3, EMID1, EMILIN1, EMP2, ENGASE, ENPP1, ENTPD8, ENTREP1, EPHA2, EPHA8, EPHB4, EPHX2, EPPK1, EPS15L1, ERCC6L2, EREG, ERGIC1, ERICH1, ERLN, ERRFI1, ESRP2, ESRRB, ESRRG, ESYT2, ESYT3, ETNK1, ETS1, ETV2, ETV6, EVA1C, EVPL, EXD3, EXOC3, EXOSC7, EXT1, EXTL3, EYA2, EZR, F11R, FAAP20, FADD, FAM110C, FAM114A1, FAM120B, FAM131A, FAM133B, FAM163B, FAM171A2, FAM174B, FAM178B, FAM193A, FAM53A, FAM78A, FAM90A1, FAM90A7, FANCG, FARP2, FARSB, FASN, FBLN1, FBLN7, FBRSL1, FBXL14, FBXL20, FBXL5, FBXO17, FBXO31, FBXO45, FBXO47, FBXO5, FBXO7, FBXW11, FCGBP, FCGR2A, FCGR2C, FCHO1, FCN1, FCSK, FDFT1, FEM1A, FEM1B, FES, FGD4, FGF12, FGF20, FGF5, FGF7, FGFBP1, FGFR3, FGFRL1, FGG, FIS1, FLI1, FLRT1, FLT3LG, FLYWCH1, FMOD, FNBP1L, FNDC7, FNTA, FOXC1, FOXD4, FOXD4L1, FOXD4L4, FOXI2, FOXK1, FOXK2, FOXN1, FOXN3, FOXO3, FOXP1, FOXS1, FRMD4A, FRY, FRYL, FSCN2, FSTL3, FTCD, FTH1, FUS, FYB1, FYN, FYTTD1, FZD5, FZD7, GAB4, GABARAP, GABBR1, GABRA5, GADD45B, GAL3ST1, GAL3ST2, GAL3ST3, GALNT11, GALNT2, GALNT9, GAPT, GARIN5A, GAS2, GAS6, GATA2, GATA4, GATD1, GATD3, GATM, GBX1, GBX2, GCK, GCNT2, GCSAML, GDF7, GDI2, GDNF, GET3, GET4, GFI1B, GFOD1, GFRAL, GFY, GGCX, GGN, GHSR, GIT1, GJA10, GJD4, GLB1L, GLE1, GLI2, GLT1D1, GLT8D1, GLYATL1, GMEB2, GMPPB, GMPR, GNA11, GNA12, GNAI1, GNAQ, GNAT1, GNAZ, GNB1, GNB1L, GNG8, GOLGA3, GOLGA8J, GP1BA, GP1BB, GP6, GPBP1, GPC5, GPC6, GPHN, GPR151, GPR183, GPR4, GPR45, GPR52, GPR68, GPR78, GPR84, GPRIN1, GPSM1, GRAMD4, GRB2, GRIFIN, GRIN2D, GRIN3B, GRM2, GRM4, GSDMD, GSE1, GSN, GSTM5, GSTO2, GSTP1, GSX2, GTF2IRD1, GUCD1, GUCY2D, GUK1, GZMM, H1-3, H1-8, H2AC25, H3-7, H4C8, H6PD, HAS3, HASPIN, HBQ1, HCAR1, HDGFL1, HDGFL2, HDLBP, HELZ2, HEYL, HFE, HHEX, HIC1, HID1, HIPK2, HIPK4, HIVEP3, HLA-C, HLA-DMB, HLA-DOA, HLA-DPA1, HLA-DQB2, HLA-DRB1, HLA-DRB5, HLF, HMGA1, HMGB1, HNRNPA3, HNRNPC, HNRNPDL, HNRNPH1, HNRNPL, HOATZ, HOOK2, HOPX, HOXA10, HOXA2, HOXA3, HOXA4, HOXA5, HOXA6, HOXB3, HOXB4, HOXB6, HOXB8, HOXB9, HP1BP3, HPCAL1, HPS5, HRH1, HRNR, HS1BP3, HS3ST3A1, HS3ST6, HSD17B1, HSD17B6, HSDL2, HSF2BP, HSF4, HSH2D, HSPA12B, HSPA14, HSPA9, HSPB6, HTD2, HTR2A, HTRA1, HUNK, HYCC2, HYKK, IBA57, ICAM5, IER2, IER5L, IFFO1, IFFO2, IFI27L2, IFITM1, IFITM3, IFNAR1, IGDCC3, IGF2, IGF2BP1, IGFBP7, IGLL1, IGLON5, IGSF9B, IHO1, IKBKB, IL10, IL11RA, IL12RB1, IL15RA, IL17C, IL17REL, IL24, IL36R, INAFM2, INF2, ING2, INHBA, INO80C, INO80D, INPP4B, INPP5A, INPP5F, INSR, INSYN2A, INSYN2B, INTS1, INTS8, IP6K2, IQCE, IQSEC3, IRF2BP1, IRF4, IRS2, IRX1, ISL2, ISOC2, ISY1, ISYNA1, ITGAE, ITGAL, ITGAX, ITGB1, ITGB2, ITIH5, ITM2B, ITPKB, ITSN2, IVD, JAK2, JAKMIP1, JAM3, JARID2, JMY, JPT2, JRKL, JUP, KANK1, KANK3, KANSL1, KANSL2, KASH5, KAT2B, KAZALD1, KBTBD11, KBTBD2, KBTBD8, KCNAB2, KCNAB3, KCNG2, KCNH2, KCNH7, KCNIP2, KCNJ1, KCNJ11, KCNJ18, KCNJ4, KCNMB1, KCNN4, KCNQ1, KCNQ2, KCNQ5, KCNV1, KCTD15, KCTD16, KCTD5, KDM2B, KDM4B, KDM5B, KDM6B, KIAA0513, KIAA2013, KIF13A, KIF21B, KIRREL1, KIT, KLF12, KLF2, KLF4, KLF5, KLF6, KLF9, KLHDC4, KLHDC7B, KLHL21, KLHL26, KLK5, KLRD1, KNDC1, KNL1, KPNA4, KPNA5, KPTN, KRABD3, KRT40, KRTCAP3, KYAT3, L3MBTL1, L3MBTL4, LACTB, LAG3, LAIR1, LAMB4, LAMC3, LANCL1, LAP3, LAPTM4B, LAT, LATS1, LBHD2, LBX2, LCN12, LCN9, LCNL1, LCORL, LCP2, LDB2, LDHD, LDLR, LDLRAD4, LDLRAP1, LEFTY2, LEP, LETMD1, LEUTX, LGALS3BP, LHPP, LHX3, LHX6, LIAT1, LIMCH1, LIME1, LINGO1, LINGO3, LITAF, LMAN1, LMF1, LMNA, LMNB1, LMO2, LMO4, LMO7, LMOD3, LMTK3, LMX1B, LOC728392, LPCAT1, LRAT, LRCH4, LRFN1, LRMDA, LRP8, LRPAP1, LRRC24, LRRC27, LRRC36, LRRC39, LRRC4, LRRC43, LRRC47, LRRC4B, LRRC4C, LRRC73, LRRC75A, LRRFIP1, LRRFIP2, LRRN2, LSM11, LSM14B, LSM3, LSM7, LSP1, LTA, LTA4H, LTBP3, LTBP4, LTBR, LTO1, LUC7L3, LY6G5C, LY6H, LYPLA2, LYPLAL1, LYZL1, LZTFL1, MAB21L2, MAB21L4, MACF1, MACROD1, MAD1L1, MAEA, MAF, MAF1, MAFA, MAGEL2, MAML1, MAN2A2, MAN2B1, MAN2C1, MAP1B, MAP1LC3B, MAP1LC3C, MAP2, MAP2K3, MAP3K5, MAP3K6, MAP3K7CL, MAPDA, MAPK13, MAPK14, MAPK15, MAPK9, MAPRE2, MARCKSL1, MASP2, MAST4, MAT2B, MATN4, MATR3, MBNL1, MBP, MCF2L, MCFD2, MCM3, MCM3AP, MCM5, MCUR1, MDFI, MDGA1, MED15, MEF2A, MEF2B, MEGF6, MEIG1, MEIOB, MELTF, MERTK, METRN, METRNL, METTL13, MEX3A, MEX3C, MEX3D, MFNG, MFSD2A, MFSD6, MFSD6L, MGAT3, MGLL, MGMT, MIB2, MICALL2, MINK1, MIS18BP1, MKLN1, MLLT1, MLLT6, MLPH, MME, MMEL1, MMP17, MMP23B, MMP9, MN1, MOB2, MOB3A, MOBP, MOK, MORC2, MOV10, MOV10L1, MPHOSPH6, MPL, MPO, MPPED2, MPZL1, MRNIP, MRPL17, MRPL21, MRPL28, MRPL55, MRTFA, MSANTD1, MSH2, MSH4, MSI2, MSLN, MSRA, MTA2, MTAP, MTDH, MTERF4, MTFR2, MTHFR, MTMR10, MTMR3, MTOR, MTSS2, MTURN, MTUS1, MUC6, MVP, MXD3, MYBBP1A, MYG1, MYH11, MYH9, MYL10, MYL12B, MYLK, MYLK4, MYO18A, MYO1C, MYO1G, MYO7A, MYPOP, MYT1, N4BP1, N4BP2L1, NAA20, NAA38, NAB1, NACC2, NADK, NANOS1, NANOS3, NANS, NAP1L5, NAPA, NAPG, NARS2, NAT10, NAT14, NAV1, NAXD, NBL1, NBPF12, NBPF8, NCF1, NCOR2, NDE1, NDUFA11, NDUFAF6, NDUFAF8, NDUFB1, NDUFB9, NDUFS7, NECTIN1, NEDD4, NEK6, NEK7, NET1, NEURL3, NFAM1, NFATC1, NFATC2, NFATC3, NFATC4, NFE2L1, NFE2L2, NFE2L3, NFIB, NFIC, NFIX, NFKBIA, NFKBID, NFYC, NGB, NHSL1, NICOL1, NIPA2, NKAIN2, NKD1, NKPD1, NKX1-1, NKX2-3, NKX2-4, NLGN2, NLRC3, NLRP2, NLRP6, NME1-NME2, NME2, NMUR2, NOC4L, NOD2, NOL12, NOL4L, NOLC1, NOS3, NOSIP, NOVA2, NOX5, NOXO1, NPAS1, NPAS4, NPC1L1, NPEPL1, NPEPPS, NPHP1, NPIPB11, NPIPB6, NPM2, NPR2, NQO2, NR1D2, NR1H2, NR2F6, NR4A2, NRARP, NRAS, NRIP2, NRP1, NRXN2, NSD2, NSD3, NSUN2, NSUN6, NT5C2, NTF3, NTMT1, NTRK2, NTSR2, NUB1, NUCLEOLIN, NUDT5, NUDT8, NUMBL, NUTM2G, NXN, NXPH2, NXT1, OBP2B, OLA1, OLFML2B, OLIG2, OPRD1, OR10AC1, OR11H12, OR13A1, OR2B11, OR2V1, OR2W3, OR4D9, OR4E1, OR4N5, OR6J1, OR8S1, OR9Q1, ORAI2, ORM2, ORMDL1, OSBPL5, OSGIN1, OTOP1, OTOS, OTUB1, OTUB2, OXLD1, P2RX2, P2RY11, P2RY6, PABIR1, PABPC1, PABPC1L, PABPN1L, PADI2, PADI6, PAFAH1B1, PAIP2, PAK2, PAK4, PALM, PAM16, PAN3, PANK4, PANX2, PAQR5, PARD3, PARP11, PARP4, PARS2, PARVG, PATZ1, PAWR, PAX5, PBX1, PCBP3, PCCB, PCDH12, PCDH9, PCDHB11, PCDHB15, PCDHB16, PCDHB2, PCDHGA10, PCDHGA2, PCDHGA3, PCDHGA4, PCDHGA6, PCDHGA8, PCDHGA9, PCDHGB1, PCDHGB6, PCDHGC5, PCF11, PCGF3, PCNT, PCSK9, PDCD2, PDE1B, PDE4A, PDE4D, PDE6B, PDE8B, PDGFA, PDGFB, PDK2, PDLIM4, PDXDC1, PDXK, PDZRN4, PEAK3, PEG10, PEMT, PEPD, PEX14, PEX26, PFKFB3, PFKP, PFN3, PGAM2, PGAP2, PGPEP1L, PHAF1, PHB1, PHF21B, PHIP, PHKG1, PHKG2, PHLDA1, PHLPP1, PHOX2A, PI4KB, PIANP, PIAS4, PIEZO1, PIGL, PIGM, PIGV, PIGZ, PIH1D1, PIK3CB, PIK3CD, PIK3R2, PIK3R6, PIP5K1A, PIP5K1B, PIP5K1C, PISD, PITPNC1, PITRM1, PITX3, PKD2L2, PLA2G2C, PLAC8, PLAUR, PLCB2, PLCB4, PLCD4, PLCH2, PLD4, PLD6, PLEC, PLEKHA1, PLEKHA5, PLEKHA6, PLEKHG2, PLEKHG5, PLEKHM1, PLK1, PLXDC1, PLXNB2, PLXNC1, PM20D1, PMAIP1, PMS2, PNMA1, PNOC, PNPLA2, PNPLA6, PNPT1, PNRC1, PODNL1, PODXL2, POLD1, POLD4, POLR2C, POLR2J3, POLR3E, POLR3GL, POM121L12, POMK, POMZP3, PON1, POP7, POTEB2, POTEB3, POU2AF2, POU4F1, POU4F2, PPFIA3, PPIA, PPIF, PPIL2, PPL, PPP1CB, PPP1R10, PPP1R11, PPP1R13L, PPP1R2, PPP1R37, PPP1R3E, PPP2CA, PPP2CB, PPP2R2C, PPP2R2D, PPP2R3A, PPP3CC, PPP4R4, PRAM1, PRDM10, PRDM11, PRDM16, PRDM8, PREX1, PREX2, PRICKLE2, PRKAG2, PRKAR1A, PRKCE, PRKCZ, PRKG2, PRKRIP1, PRMT2, PRMT7, PRNP, PROKR1, PROM1, PRP4K, PRPF40A, PRPF40B, PRR23A, PRR23D1, PRR5, PRRT1, PRSS1, PRSS16, PRSS2, PRSS21, PRSS3, PRSS8, PRTN3, PSAT1, PSD, PSMA8, PSMB7, PSMB9, PSMC2, PSMD14, PTBP1, PTCHD4, PTGDS, PTGER1, PTGES, PTGES3, PTGR3, PTMS, PTP4A2, PTPN1, PTPN2, PTPRA, PTPRC, PTPRCAP, PTPRD, PTPRE, PTPRF, PTPRN2, PTPRS, PTPRU, PTTG1IP, PTX4, PURA, PVALEF, PWWP2B, PWWP3A, PXDN, PXDNL, PYGB, PYGO1, QKI, QSOX1, QTMAN, QTRT1, R3HDM4, R3HDML, RAB11FIP3, RAB11FIP4, RAB15, RAB32, RAB34, RAB3C, RAB40C, RAB6D, RABAC1, RABGAP1, RABGAP1L, RAE1, RAI1, RALGDS, RAMP1, RAMP3, RAN, RANBP17, RANBP3, RAP1GAP, RAPGEF1, RAPGEF6, RARG, RARRES2, RASA3, RASAL2, RASD2, RASGEF1A, RASL10A, RASSF1, RASSF5, RASSF9, RBM23, RBM26, RBM33, RBM4, RBM4B, RBPJ, RBPJL, RBSN, RC3H1, RCAN1, RCC1, RCC2, RCN1, RCOR2, RELT, RETREG1, REXO1, REXO4, RFLNA, RFPL1, RFX2, RFXANK, RGMA, RGPD2, RGPD8, RGS10, RGS11, RGS12, RGS3, RHBDF2, RHBDL3, RHOD, RHOF, RHOH, RIGI, RIMBP2, RIMS3, RIN2, RIN3, RING1, RIPK1, RIPK4, RIPPLY3, RIT1, RMND1, RNASEH2B, RND2, RNF126, RNF130, RNF168, RNF207, RNF213, RNF220, RNF224, RNF225, RNF24, RNF39, RNF4, RNF40, RNF43, RNF6, RNH1, ROPN1L, ROR2, RPA1, RPH3AL, RPL13, RPL15, RPL17, RPL26L1, RPL31, RPL36, RPL37, RPL41, RPL7, RPL9, RPLP0, RPLP1, RPN1, RPRML, RPS13, RPS15A, RPS16, RPS29, RPS3A, RPS6KA2, RRAS, RRN3, RRP12, RRP8, RSPH10B, RSPH10B2, RSRC2, RTKN, RTL10, RTN4RL2, RUNX1, RUNX2, RUNX3, RWDD2B, RXRA, RYBP, RYR1, S100A13, S100B, S1PR2, SAC3D1, SACK1F, SACK1G, SACS, SALL3, SANBR, SARDH, SARM1, SATB1, SBNO2, SCAMP4, SCAND3, SCARB1, SCARF1, SCARF2, SCART1, SCCPDH, SCFD1, SCGB3A1, SCN1B, SCUBE1, SDAD1, SDC1, SDCBP, SDK1, SEC11A, SEC14L1, SEC23B, SEC31B, SEC61B, SECTM1, SEL1L3, SELENOM, SELENOW, SELL, SEMA4A, SEMA4C, SEMA4D, SEMA6C, SEPHS1, SEPTIN5, SEPTIN9, SERF2, SERP2, SERPINB1, SERPINB5, SERPINB6, SERPINF1, SERPINH1, SERTAD1, SERTAD2, SET, SETD3, SETD9, SETDB1, SEZ6, SF3A2, SF3A3, SFPQ, SFT2D3, SFTPD, SFXN1, SGPP1, SGSM1, SGTA, SH2B2, SH3BP2, SH3BP4, SH3PXD2A, SH3RF1, SH3TC1, SHANK1, SHANK2, SHC2, SHISA5, SHISA7, SHISAL1, SHROOM1, SIGIRR, SIGLEC9, SIM2, SIN3A, SIPA1L3, SIRT4, SIRT7, SKI, SLC12A4, SLC12A5, SLC12A7, SLC16A4, SLC16A7, SLC16A8, SLC17A5, SLC17A9, SLC1A4, SLC20A2, SLC22A12, SLC22A23, SLC25A10, SLC25A32, SLC28A3, SLC2A3, SLC35D2, SLC35E2B, SLC35E4, SLC35H1, SLC37A1, SLC38A1, SLC38A4, SLC39A10, SLC3A2, SLC44A2, SLC44A4, SLC44A5, SLC45A4, SLC46A2, SLC46A3, SLC47A1, SLC4A2, SLC5A1, SLC5A10, SLC5A2, SLC66A1, SLC68A1, SLC6A3, SLC7A1, SLC9A3, SLCO3A1, SLCO4A1, SLFN12L, SLFN5, SLITRK5, SMAD2, SMAD3, SMAD6, SMAD7, SMAP2, SMARCA2, SMARCD1, SMC1B, SMG6, SMIM10L1, SMIM17, SMIM18, SMIM20, SMIM23, SMIM24, SMIM32, SMOC1, SMOC2, SMPD2, SMPD3, SMYD3, SNAI1, SNAPC5, SNED1, SNRNP27, SNRNP35, SNRNP40, SNRPD2, SNTG2, SNX29, SOCS1, SORCS3, SORL1, SOX10, SOX18, SOX7, SP1, SP6, SPACA7, SPACA9, SPAG4, SPAG6, SPATA19, SPATA2, SPATA33, SPDYE1, SPDYE10, SPECC1, SPEF1, SPEG, SPEN, SPG7, SPHK2, SPI1, SPIB, SPIRE2, SPMIP3, SPMIP8, SPNS2, SPON2, SPPL2B, SPPL2C, SPRED2, SPRING1, SPRR2B, SPRTN, SPRY1, SPSB1, SPSB4, SPTLC1, SQOR, SRC, SRF, SRP68, SRPRB, SRRM1, SRSF1, SRSF11, SRSF3, SRSF7, SSBP3, SSC5D, SSR1, SSR3, SSTR5, SSUH2, ST18, ST3GAL1, ST6GAL1, ST6GALNAC2, ST6GALNAC6, ST8SIA1, STARD13, STAT5A, STING1, STK10, STK11, STK17B, STK24, STMN3, STN1, STON1, STOX2, STRA8, STRIT1, STX1B, STX4, STXBP2, STYK1, STYXL1, SULT1A4, SUN1, SVIL, SVOPL, SYNE1, SYNE2, SYNJ2, SYNPR, SYPL1, SYT6, SYT8, SYTL1, SZRD1, TAB2, TACC1, TACC3, TAF1B, TAF8, TAFA2, TAFA5, TAGLN, TAL1, TALDO1, TAMALIN, TARS2, TASOR, TBC1D15, TBC1D16, TBC1D22A, TBC1D32, TBC1D5, TBX1, TCAF1, TCEA2, TCF3, TCF4, TCF7, TCHP, TCP1, TCP11, TCTN1, TEAD1, TEKT4, TELO2, TESMIN, TEX101, TEX2, TEX47, TFAP2E, TFB2M, TFDP2, TGFBR1, TGFBR2, TGFBR3L, TGS1, TH, THAP4, THNSL2, THRA, THTPA, THUMPD1, TIAM1, TICAM1, TIGAR, TIMM13, TIMP3, TINAGL1, TINCR, TJP3, TLE2, TMC3, TMC4, TMC6, TMEM130, TMEM14C, TMEM150B, TMEM175, TMEM178A, TMEM18, TMEM181, TMEM190, TMEM200B, TMEM210, TMEM220, TMEM230, TMEM240, TMEM63A, TMEM72, TMEM86B, TMEM88, TMEM8B, TMEM92, TMIGD3, TNFAIP8, TNFRSF10B, TNFRSF10D, TNFRSF11A, TNFRSF18, TNFRSF1A, TNFRSF21, TNFRSF25, TNFRSF4, TNFRSF6B, TNK2, TNNI1, TNNI3, TNPO2, TNR, TNRC18, TNRC6B, TNRC6C, TNS2, TNXB, TOMM7, TOP2B, TOR4A, TP53I13, TP53TG3, TP53TG5, TP73, TPCN1, TPD52, TPD52L2, TPH1, TPM2, TPM4, TPO, TPSAB1, TPSG1, TPTE2, TRA2B, TRABD2B, TRADD, TRAPPC10, TRAPPC11, TRAPPC5, TRIB1, TRIM14, TRIM24, TRIM29, TRIM41, TRIM46, TRIM51, TRIM71, TRIML1, TRIOBP, TRIP10, TRIP12, TRIP6, TRMU, TRPM2, TRPM4, TRPM5, TRPS1, TRPT1, TRPV4, TSKS, TSPAN11, TSPAN16, TSPAN9, TSPEAR, TSSK6, TTBK1, TTC16, TTC8, TTC9C, TTI1, TTLL10, TTYH3, TUBA1C, TUBA3E, TUBGCP3, TUSC2, TVP23A, TWIST1, TXNIP, U2AF1, UBAC1, UBAC2, UBAP1L, UBASH3A, UBASH3B, UBB, UBC, UBE2D3, UBE2F, UBE2G2, UBE2I, UBE2J2, UBE4B, UBR2, UBXN11, UBXN6, UCK1, UCN, UFSP1, UGGT1, ULK1, UNC13D, UNC93B1, UNCX, UNG, UNK, UNKL, UPF1, UPK1A, UPK3A, UQCC4, UQCRB, URAD, URI1, USP10, USP14, USP15, USP35, USP36, USP42, USP43, USP48, USP7, UTF1, UTP6, UVSSA, VAPA, VARS1, VASH1, VASP, VAV2, VEZF1, VMA22, VN1R3, VPREB1, VPS26C, VPS37B, VPS37C, VSIG2, VSTM1, VSTM2L, VSX2, VWF, VXN, WASHC4, WBP1L, WBP2, WDR18, WDR24, WDR27, WDR55, WDR88, WDR89, WDR97, WFDC1, WFDC2, WFIKKN1, WIPF2, WIPF3, WNK4, WNT11, WNT4, WNT7B, WRAP53, WRNIP1, WSB1, WT1, WTIP, WWOX, XPO7, XRCC3, YES1, YJEFN3, YWHAE, YWHAZ, ZACN, ZAR1, ZBTB10, ZBTB16, ZBTB20, ZBTB22, ZBTB26, ZBTB35, ZBTB4, ZBTB40, ZBTB46, ZBTB7A, ZBTB9, ZC3H12D, ZC3H7A, ZC3HAV1, ZC3HAV1L, ZCCHC2, ZCCHC8, ZDHHC22, ZDHHC23, ZDHHC7, ZDHHC8, ZFAND2B, ZFAND6, ZFC3H1, ZFHX3, ZFP36, ZFP37, ZFP42, ZFP57, ZFP64, ZFTA, ZFYVE21, ZKSCAN1, ZMIZ1, ZMIZ2, ZMYND15, ZMYND8, ZNF114, ZNF121, ZNF135, ZNF138, ZNF160, ZNF232, ZNF251, ZNF257, ZNF267, ZNF273, ZNF282, ZNF316, ZNF318, ZNF32, ZNF34, ZNF384, ZNF385A, ZNF385D, ZNF394, ZNF395, ZNF410, ZNF414, ZNF418, ZNF429, ZNF439, ZNF44, ZNF469, ZNF487, ZNF496, ZNF521, ZNF524, ZNF525, ZNF536, ZNF543, ZNF562, ZNF564, ZNF568, ZNF586, ZNF587B, ZNF598, ZNF606, ZNF610, ZNF616, ZNF627, ZNF649, ZNF660-ZNF197, ZNF675, ZNF696, ZNF70, ZNF714, ZNF718, ZNF722, ZNF723, ZNF727, ZNF729, ZNF730, ZNF732, ZNF735, ZNF750, ZNF75A, ZNF786, ZNF787, ZNF789, ZNF790, ZNF791, ZNF808, ZNF816-ZNF321P, ZNF845, ZNF875, ZNF878, ZNF879, ZNF91, ZPBP2, ZSCAN1, ZZZ3
